Source: Rummagene, which extracts columns of genes from supplementary tables. Genes are given as human symbols even where the study used another organism, and not in the table's order.

Genes (57): ADM ALDOA ALDOC AMFR ANGPTL4 ANKRD37 BHLHE41 BNIPL CA9 CCN2 CCNG2 CD99 CDKN1A CITED2 COL5A1 COX4I2 CYBB EDN1 ENO1 ETS1 FECH FLT1 GAPDH GPI HK2 ID2 IGFBP1 IGFBP3 IGFBP4 KDR KRT14 LGALS1 LOX LOXL4 LRP1 MCL1 MMP1 MMP2 NOS2 NPPA NR4A1 PCK2 PGK1 PGP PKM PLAUR PMAIP1 SERPINE1 SLC16A4 SNAI2 TF TFF1 TGFB1 TGFB2 TPI1 TWIST1 WT1
Column: pnas.2514042123.sapp.pdf-2-HRE-only_Containing_Genes; pnas.2514042123.sapp-original-v1.pdf-2-HRE-only_Containing_Genes

Paper: PMC13127801
